Paper: PMC8126577
Gene lists read by software from the paper's tables and supplementary files (Rummagene). Names were converted to human gene symbols, whatever the organism studied; row order is not kept.

Column: v1.xml-Table_2-Gene_Probe_Name
Genes (27): ARG1 ZAP70 SEMG1 FLT3LG CXCL8 LAIR2 MAGEC2 MASP2 SPN CTAGE1 ELANE CCR3 CD3G CCL24 RORC TPTE NEFL MBL2 IL13 CXCL10 IL19 CD3D CD7 CD1E AICDA CRP KIR3DL3
